Paper: PMC12366978
Source: Rummagene, which extracts columns of genes from supplementary tables. Genes are given as human symbols even where the study used another organism, and not in the table's order.

Column: medi-104-e43973.nxml-Table_1-Gene
Genes (6): RRM2 AURKA FGF2 GAPDH DTL NUSAP1

Column: medi-104-e43973.nxml-Table_2-Category
Genes (8): HMMR PPP1R1A EDNRB NUSAP1 FOSB HSPB2 MAOA COMP

Column: medi-104-e43973.nxml-Table_2-Gene_symbol
Genes (9): COL1A1 AKR1C3 SOX11 ISG15 CHL1 CDC20 SFRP1 SORBS1 CAV2

Column: medi-104-e43973.nxml-Table_2-Unnamed_2
Genes (9): SEMA3G MMP1 NTRK2 FN1 CSN1S1 JPT1 CDCA3 CD36 HLF

Column: medi-104-e43973.nxml-Table_2-Unnamed_3
Genes (8): ANXA1 LDB2 ASPM LMOD1 POSTN TGFBR3 ATP1A2 SQLE

Column: medi-104-e43973.nxml-Table_2-Unnamed_4
Genes (8): TIMP4 ACACB INHBA BGN LEP IL33 FABP4 DTL

Column: medi-104-e43973.nxml-Table_2-Unnamed_5
Genes (8): PAFAH1B3 KIF20A TF ADH1B PCK1 MME GPRC5A ABCA8

Column: medi-104-e43973.nxml-Table_2-Unnamed_6
Genes (8): NEK2 CFD MEOX2 ITM2A CAV1 RRM2 SPRY2 MMP11

Column: medi-104-e43973.nxml-Table_2-Unnamed_7
Genes (8): AURKA ITGA7 FHL1 ITIH5 CXCL2 S100P CEACAM6 PPARG

Column: medi-104-e43973.nxml-Table_2-Unnamed_8
Genes (8): FGF2 CEP55 MT1M DMD COL11A1 LPL ENPP2 BIRC5

Column: medi-104-e43973.nxml-Table_2-Unnamed_9
Genes (8): TOP2A RBP4 CDK1 PLIN1 CHRDL1 MELK TNMD S100B
